Paper: PMC11095441
Source: Rummagene, which extracts columns of genes from supplementary tables. Genes are given as human symbols even where the study used another organism, and not in the table's order.

Column: ALZ-20-3397.nxml-TABLE_2-Nearest_gene
Genes (5): APOE TOMM40 APOC1 SIPA1L2 SLC24A4
